Paper: PMC11669215
Source: Rummagene, which extracts columns of genes from supplementary tables. Genes are given as human symbols even where the study used another organism, and not in the table's order.

Column: 13287_2024_4120_MOESM1_ESM.xlsx-DEGs_in_d3-gene_id
Genes (545): GJB7, DUSP2, COL21A1, ACSBG1, RELB, PGLYRP1, TMEM132E, NQO2, CACNB4, FOXI3, SLC16A9, MT1E, TAL1, FGF18, UNC80, LPAR3, PPM1L, SMCO3, TEX22, MT1G, KCNA3, HERC3, CRYBG1, ARC, EGR3, TBXT, SKOR1, SALL3, SYN3, RSPO3, CHST8, GREB1L, MCOLN2, SATB2, UTF1, CMKLR1, FABP3, VWA5B1, CBLN1, KRT7, FBXL13, RBM46, IL37, NKX1-2, DLL1, ZNF878, EVX1, FZD10, CBR3, C5orf63, IL15RA, HOXB13, SMIM43, CYP24A1, ADCYAP1R1, ADGRE2, MEIOB, ARL4C, MX2, IZUMO2, MUC16, CCBE1, DMBX1, MYO18B, FGD3, LYAR, C16orf89, BLK, MTCL3, ARHGAP36, ZCCHC12, FAM240A, PDE3A, HBA2, POU3F1, ISLR, PLCL2, RRS1, BHLHE41, LPAR6, PNPLA5, CGB3, ATG9B, APOBEC3A, OOEP, PYDC1, NKD1, PAK1IP1, MAP2, GRIN1, AHSP, LEF1, CACNG5, ATP2C2, CDHR1, LRRC10B, PRKCA, LRRC26, VAT1L, USP26, CD53, LRFN2, PTPRN2, TTC22, MNS1, DRD4, ALOX12, GRM4, USH1G, MIPEP, HEY2, ZFP36L2, ABCA5, RNF43, TMEM64, NTRK3, RUNX3, NLRC5, RHCG, ADRA2A, MYLIP, TAC3, PAH, RPH3A, SLC19A3, MESP2, THBS1, EVA1A, RADX, VNN2, PRTG, ST8SIA5, M1AP, CALB2, LITAF, RAMP3, OAS3, ARHGAP11A-SCG5, CXCL12, LIMCH1, CPLX2, BCL6B, PPARGC1B, PTPRT, STOX1, XK, PAPPA, MYO3B, IL23A, MAOB, TMEM144, DPEP3, SCIN, GATA2, FCMR, PAPLN, TTLL2, SP5, HTD2, CHRNA7, COL14A1, POLR1G, GAD1, DPP4, PLAAT4, PIK3R1, GBX2, BIK, NEFL, FHL1, DES, BICD1, KCNH4, HMX1, PRODH, TBX1, RASGRF1, RASAL1, TMEM132C, ZIC1, NPAS2, SLC25A19, DPYSL5, ZNF385C, PLAAT3, C11orf87, PCSK1, THBS2, C1QL3, DNAH2, PRR15, PHLDA2, RHEBL1, CA12, SPNS2, FGF4, BRINP1, HES3, ACOXL, POLR3G, TLR2, FHAD1, NEK10, DPPA3, SCNN1B, NEUROG1, OLIG3, ECEL1, MSX1, IRX2, CTRL, LFNG, CREG2, DYNAP, CTCFL, TCF7, NUTM1, KLHL14, LHX5, GABRA4, CDX2, ARID5A, OPTC, WNT10B, TMEFF2, CNMD, DOC2A, CDH9, PPM1J, SMIM10L2A, AK5, TAGAP, EGR4, CHST7, STK32B, RYR1, POU3F3, HGFAC, SCNN1G, ALPP, C4orf54, ZDHHC14, UAP1L1, LDHD, TBX22, FBP1, HRH3, GPR19, MAT1A, SCN4B, TRABD2A, SCG5, IL20RA, STAB1, CLIC5, HMOX1, MCOLN3, SPATA31A7, TMC5, CEND1, KLF18, LGI4, STRA6, NRXN3, NIPAL1, PDYN, SMAD3, RASD2, ACTN2, WDHD1, GDPD2, TMEM158, NFIA, CD247, CALCB, TCL1B, TLL2, AGAP2, HTR1F, FAM240C, MT1F, KCNAB1, CHP2, CAPN14, TNFRSF1B, CCDC33, APLNR, DDX25, LARGE1, EGR2, NPTX2, HBA1, MT1H, PER3, NECAB2, OPRD1, FMO1, ELAPOR1, CSMD1, LRRC55, GPR156, TNFSF12-TNFSF13, XIRP2, LRRC17, RHBDL3, LRMDA, LMO2, SPATA31A1, SYPL2, CRYBB1, SKA3, ACSM3, ACSM1, ADAM11, CDH7, TUBA3D, LYPD5, AMY2B, FAM163B, SP8, ATXN7L2, TPSD1, TCL1A, CUZD1, IRX1, GRM8, CD8B, CABP7, PDE1B, SLC30A1, BHLHE23, LOC112694756, MMP17, GPR143, CD82, FFAR4, DYNLT5, RGS9BP, PROK2, DLEU7, ALOX5, ZYG11A, DPPA5, SCUBE2, BCL2L11, DAZL, TNFRSF19, RASSF5, LHPP, TRPM3, VCAN, RAB7B, RASSF4, EGR1, GPR26, DKK4, VWA2, JAM2, HAS3, SFRP2, MT1X, FABP5, CNTFR, KMO, MAF, HSPE1-MOB4, TAFA4, MYH3, MESP1, ALPG, DNTT, C2orf72, SLC35F1, SLC16A14, WIF1, STOM, MLKL, PRMT8, HCK, DUSP9, GLS2, PLA2G2A, CRABP2, RAB39A, OGDHL, DKK1, GALNT8, KCNJ9, ANKRD63, EFCC1, MUCL3, MT2A, GLDN, CX3CL1, SCGB2B2, NR2E3, ATP1A2, MAGEA4, ADAMTS19, COL28A1, PCDHGB3, FILIP1, FRMD4B, C6orf141, BMP6, KCNA1, ZEB2, IFNL4, FOXB1, NPHP4, TRIM72, APOBEC3B, NLRC3, KLK8, PTGER2, GSAP, EAF2, SYT7, SLC38A4, KLF4, TRIM15, DCLK1, CCDC39, PMEL, CFC1, VSTM2B, RASD1, SAMHD1, RDH8, IL12RB2, ID2, ASIC3, CR2, SLC6A17, TMEM151B, SV2B, ADRA1D, PRAC1, FAM167A, ZDHHC23, DEPP1, SRCIN1, CCDC154, KLK6, FMOD, DNAJC5G, MYO1H, CORO6, SIGLEC10, HTR1D, TEX19, CTHRC1, SP9, SEPTIN3, ABCG1, PNCK, P2RX3, AZGP1, JUNB, NPTX1, WNT9B, PRKCB, KCNAB3, HTR1A, SH2D2A, PCDH8, DNMT3L, MMD2, LHX4, TLX1, WNT8A, WFIKKN2, SLC24A4, STXBP6, PTH1R, SCARA5, IL16, MYO1G, LAMP5, HEY1, TNFSF11, GPR137B, DET1, DNAH11, ATP1A3, CAMKV, ZNF485, LOC400499, ICAM5, PLIN2, SLC5A2, ADAMTSL2, NCR3LG1, DEUP1, XKRX, DCDC2, SMOC1, LDHC, PRUNE2, F2RL1, ELFN2, SLC6A11, FCRL5, EFEMP1, PCDHGA9, SEMA3C, LAIR1, UNC5A, FA2H, LGI1, ASMT, ZDHHC19, NHS, RNF175, ATP6V0A4, SERPINA1, PSMB9, AIPL1, HLA-DRA, RAB3C, IDO1, PAX5, THRB, RESF1, TNS4, PKP1, TNNC2, KCNG3, INSM1, MAB21L4, SYNDIG1, FOXB2, CIMAP1D, A2M, FLT3, YBX2, CHD9NB, MAFA, KLK7, LRAT, SEC14L5, NMI, TTYH1, FGF19, SOX1

Column: 13287_2024_4120_MOESM1_ESM.xlsx-DEGs_in_d3-gene_name
Genes (546): LRRC17, A2M, CTHRC1, ASMT, HAS3, FA2H, CCDC39, ACOXL, LRRC10B, PRMT8, CHST8, IL20RA, LITAF, MAOB, BRINP1, UAP1L1, ALPP, STXBP6, TMEM144, FILIP1, RELB, CDH7, HTR1D, RHBDL3, BLK, KCNA3, MAFA, PLIN2, SLC30A1, PDE1B, JAM2, LDHC, AHSP, PLA2G2A, SLC25A19, SCN4B, PCDHGA9, GLDN, PAX5, FGF18, PLAAT3, C16orf89, FGD3, RFLNA, NPAS2, TTLL2, GBX2, PAPPA, TMEM151B, JUNB, SLC38A4, KLK8, THBS1, SMIM10L2A, USP26, MYO18B, NPTX1, CGB3, UNC80, ANKRD63, MT1F, ACSBG1, CDHR1, IL12RB2, CEND1, HGFAC, GPR137B, PTH1R, LYAR, PPARGC1B, CYP24A1, NIPAL1, MTCL3, VWA2, POLR3G, TNFSF11, DYNLT5, SLC24A4, ZFP36L2, OPRD1, HSPE1-MOB4, ALOX12, RNF175, CD8B, ELAPOR1, BHLHE23, SCARA5, DNAH11, TBX1, NTRK3, SEMA3C, CTCFL, CHST7, AZGP1, ARID5A, GAD1, RGS9BP, KCNAB3, KCNG3, ZYG11A, CD82, LEF1, LRFN2, TAC3, SLC6A17, FGF4, MX2, LPAR3, LARGE1, FLT3, SYPL2, TMEFF2, ARHGAP11A-SCG5, CACNB4, ZCCHC12, CD247, CBR3, PCDH8, LAMP5, VSTM2B, FAM167A, SLC35F1, APOBEC3B, ACTN2, RASD2, SKA3, SIGLEC10, COL14A1, NQO2, ZIC1, HRH3, AIPL1, ADAMTSL2, ARHGAP36, RHCG, HEY1, LRAT, WDHD1, CALCB, OGDHL, LRRC26, BICD1, C1QL3, CRYBG1, KLF18, TRIM15, COL28A1, ATP6V0A4, FMOD, ATP1A2, MESP2, EFCC1, ATXN7L2, DNAH2, MT1H, RAB39A, IL15RA, CFC1, DPPA5, GLS2, STOM, SMCO3, ASIC3, STK32B, CTRL, ZDHHC14, M1AP, PTPRT, TNFRSF19, IRX1, FRMD4B, TNS4, YBX2, HCK, CCBE1, POU3F1, FZD10, ACSM3, GDPD2, ID2, SCGB2B2, FABP5, NR2E3, DRD4, XK, SOX1, CABP7, DNAJC5G, ISLR, MLKL, CACNG5, INSM1, FCRL5, TRIM72, GATA2, LOC112694756, ACSM1, LRMDA, PNCK, AGAP2, CNMD, KLK7, PRUNE2, EGR1, CX3CL1, ARL4C, CHRNA7, MMP17, GABRA4, FAM240A, ADGRE2, DEUP1, SALL3, ABCA5, DPEP3, PLAAT4, AMY2B, OAS3, DAZL, SLC16A9, FABP3, TAGAP, BCL2L11, MAP2, ADRA1D, FHAD1, RPH3A, CXCL12, WNT8A, LOC400499, HMOX1, NMI, DES, LPAR6, PRTG, TRABD2A, KMO, ABCG1, VNN2, PNPLA5, RASAL1, XKRX, CSMD1, ADAM11, ARC, TAFA4, DCDC2, RRS1, ZEB2, OPTC, BMP6, NLRC3, CHD9NB, CBLN1, MEIOB, GRM4, CALB2, TLR2, MYO1G, SMAD3, P2RX3, SLC5A2, SLC16A14, USH1G, HBA1, NKX1-2, PRAC1, NPHP4, FHL1, NRXN3, C11orf87, CRABP2, CMKLR1, TAL1, CDX2, BIK, TMEM158, PRODH, VAT1L, RESF1, COL21A1, OOEP, CORO6, CNTFR, NLRC5, MAT1A, DEPP1, MUCL3, ECEL1, ZNF485, MNS1, XIRP2, TNFRSF1B, TLX1, MT2A, TCF7, DDX25, LGI1, GPR26, PAK1IP1, RHEBL1, HTD2, DUSP2, MAGEA4, LFNG, TBXT, SPATA31A7, SYN3, PAH, MAF, UNC5A, DKK4, KLF4, PRR15, OLIG3, SLC6A11, POLR1G, CHP2, ATP1A3, TLL2, GRM8, KCNH4, CAMKV, TMEM132C, TEX22, SP9, LHX4, HLA-DRA, WIF1, CPLX2, DKK1, KCNJ9, ELFN2, RUNX3, LAIR1, GPR143, KLK6, C5orf63, PROK2, VCAN, DYNAP, ZNF878, STRA6, PDE3A, DLEU7, GPR156, EVA1A, NEUROG1, RNF43, ST8SIA5, PMEL, BCL6B, WNT9B, RAB3C, NKD1, PER3, PDYN, FMO1, DPP4, NCR3LG1, KCNA1, CA12, THRB, ALPG, KRT7, RBM46, NEFL, MAB21L4, PKP1, PGLYRP1, EAF2, PCSK1, POU3F3, BHLHE41, SCG5, CDH9, RASD1, CAPN14, HERC3, TMEM132E, HES3, NHS, WFIKKN2, ADAMTS19, SEC14L5, FOXI3, CCDC33, MIPEP, RSPO3, FAM240C, ATG9B, CD53, DMBX1, THBS2, ADCYAP1R1, DUSP9, SV2B, NECAB2, HTR1A, PAPLN, C6orf141, DLL1, MYH3, HMX1, DNTT, GJB7, MCOLN3, TCL1B, LMO2, CRYBB1, SCNN1G, GSAP, IDO1, CR2, MYO1H, TTC22, SCIN, HTR1F, PYDC1, SATB2, SERPINA1, SRCIN1, C2orf72, FGF19, ADRA2A, SFRP2, PCDHGB3, EGR4, IZUMO2, LHPP, STOX1, DPYSL5, TBX22, LRRC55, FFAR4, FAM163B, EGR3, TRPM3, HEY2, LHX5, ZDHHC19, PRKCA, GPR19, HBA2, SH2D2A, RDH8, MESP1, LDHD, FOXB2, EFEMP1, SAMHD1, SP8, EVX1, APLNR, IL16, LYPD5, LIMCH1, MT1X, RAMP3, PTGER2, KCNAB1, SEPTIN3, MMD2, PPM1J, F2RL1, DOC2A, ZNF385C, FCMR, SCNN1B, VWA5B1, SPNS2, MCOLN2, MUC16, TNNC2, NFIA, ZDHHC23, PRKCB, NPTX2, TUBA3D, STAB1, LGI4, SP5, RYR1, MT1G, TPSD1, SMIM43, TNFSF12-TNFSF13, ALOX5, CIMAP1D, RAB7B, PHLDA2, PIK3R1, APOBEC3A, RASSF5, TEX19, TMEM64, SYNDIG1, PSMB9, DET1, MT1E, FOXB1, FBP1, SPATA31A1, FBXL13, CLIC5, DPPA3, SYT7, MYO3B, IRX2, IL23A, IFNL4, TTYH1, PTPRN2, CCDC154, AK5, DNMT3L, NUTM1, NEK10, HOXB13, GRIN1, GALNT8, TMC5, SCUBE2, DCLK1, WNT10B, ICAM5, RASGRF1, C4orf54, IL37, SMOC1, UTF1, MSX1, RASSF4, RADX, SKOR1, SLC19A3, PLCL2, CUZD1, GREB1L, EGR2, TCL1A, PPM1L, CREG2, KLHL14, MYLIP, ATP2C2

Column: 13287_2024_4120_MOESM1_ESM.xlsx-DEGs_in_d10-gene_id
Genes (205): STOM, FGD5, ZIC4, LMO3, COL12A1, PLN, PCDH11X, TBXT, NTRK3, PAX6, ABCA4, HPGD, VSTM2B, CORIN, FSD2, STAB1, TRIM34, TMEFF2, CD79B, DLL4, CD93, COL8A1, NOS3, NRCAM, SLC26A3, IFI30, NODAL, GATA2, CDHR3, CABP7, DIPK2B, GIMAP8, SYTL2, SIM1, GJA4, LHX5, SPHKAP, FOXH1, WNT4, CPXM2, ARHGAP24, AKR1B15, DLX5, PRSS1, CLDN1, KRT4, WNT2, ST8SIA6, ABHD12B, PCDHA7, BCL6B, KCNJ8, LUM, PTPRT, SHE, ADAM12, HOXD3, FOXC1, IFITM1, THBS4, CD34, PAX8, COL3A1, GRHL3, EGR2, BMP10, SMYD1, SHISA3, DES, CEBPD, GIMAP6, MAB21L2, MRPL53, GAD1, POSTN, LDHA, HOXD4, ATP2A3, PLA2G2A, RFX4, NID2, SOBP, NOL4, PDK1, TNFRSF9, WNT3A, PRR5-ARHGAP8, FOXI3, CALB2, CYP26B1, SYN3, LDB2, TMEM132C, FOXJ1, ERG, GALNT17, CDH16, COXFA4L2, GBP4, ALDOC, SFRP2, FBXO2, CHRM2, GNG11, CLIC5, KRT23, TNNT1, WNT2B, RNF228, CLDN11, GREM1, SOX1, SBK2, NKX2-6, FREM1, MPZL2, FGF3, HAPLN1, NOTCH4, HES5, DGKI, ACP5, UNC45B, NPTX1, ATG9B, POU6F2, HPSE2, COL13A1, COL6A3, CCDC198, GC, TNNT2, LAMC3, SYT7, CLEC19A, GRIP2, OTX2, CTNND2, RYR1, INPP5D, CDH12, BAALC, TFAP2C, SULF1, TM4SF4, TBXA2R, ISX, ABHD14A-ACY1, LAMA2, PDLIM3, SPINK1, ZNF750, CYP26C1, MAFB, MYL7, NPY5R, TBX1, CTSF, MYH6, LRRTM1, HAS2, NEDD8-MDP1, FAM187A, SPAG4, CCBE1, BST2, IFNAR2-IL10RB, PYGM, DSC3, NKX2-5, PRSS2, TECRL, EMCN, OLIG3, DCC, GBX2, SPP1, AMER2, HNRNPA1L2, GFRA1, CALB1, ZIC1, SYNPO2L, SOST, DPEP3, SLCO1A2, DCN, SLC47A1, POU3F2, LGALS1, UNC80, OTX1, EMILIN1, ECEL1, PECAM1, LYPD1, EHD2, LGALS3, RPP25, ESM1, SOX18, UNC5B, AFAP1L1, TRIM6-TRIM34, ST20-MTHFS

Column: 13287_2024_4120_MOESM1_ESM.xlsx-DEGs_in_d10-gene_name
Genes (206): OLIG3, CLDN11, HNRNPA1L2, RNF228, SLC26A3, CALB2, HOXD4, CPXM2, WNT3A, EMCN, TMEM132C, TMEFF2, HAPLN1, SPP1, DGKI, MAB21L2, STOM, SMYD1, TECRL, WNT2, STAB1, SHISA3, ZNF750, CCDC198, FAM187A, PLA2G2A, CCBE1, LUM, ACP5, OTX2, ADAM12, CDH12, BST2, TBXA2R, AMER2, PLN, OTX1, LDB2, GAD1, PCDHA7, DCC, NRCAM, TNNT1, ECEL1, TBX1, CDHR3, GNG11, LMO3, SOST, GC, HPSE2, LGALS1, CLIC5, INPP5D, ATP2A3, BAALC, LAMC3, VSTM2B, FBXO2, FOXI3, CABP7, SYNPO2L, LAMA2, TM4SF4, CD79B, FOXJ1, EGR2, GBP4, CEBPD, SPINK1, UNC80, CLDN1, POSTN, FSD2, ESM1, WNT2B, DIPK2B, COL3A1, CORIN, FOXC1, SYTL2, ARHGAP24, GRHL3, LGALS3, PTPRT, AFAP1L1, PRSS1, FREM1, COL13A1, CTSF, SOBP, FOXH1, RYR1, KCNJ8, LRRTM1, SOX18, NOL4, TRIM34, SLC47A1, POU3F2, PDLIM3, SULF1, GFRA1, FGD5, DSC3, NEDD8-MDP1, LDHA, NOS3, DPEP3, SIM1, DCN, MPZL2, TRIM6-TRIM34, POU6F2, ABCA4, CYP26C1, CHRM2, GALNT17, WNT4, SYT7, NID2, SPHKAP, KRT4, PYGM, RFX4, GJA4, UNC45B, PAX6, COL6A3, ISX, RPP25, DLL4, EHD2, IFITM1, CD34, SHE, CYP26B1, COL12A1, ABHD14A-ACY1, SYN3, HES5, PDK1, CALB1, TBXT, UNC5B, KRT23, NPTX1, DES, TNFRSF9, FGF3, SBK2, ERG, COL8A1, PECAM1, CTNND2, GATA2, THBS4, COXFA4L2, ATG9B, SLCO1A2, GIMAP6, LHX5, HAS2, AKR1B15, MYH6, SOX1, MRPL53, NODAL, TNNT2, PAX8, RFLNA, CD93, PRR5-ARHGAP8, DLX5, MAFB, TFAP2C, SPAG4, GIMAP8, ABHD12B, BMP10, NTRK3, ST20-MTHFS, IFI30, GRIP2, MYL7, NOTCH4, NKX2-6, ZIC1, PRSS2, SFRP2, ST8SIA6, GBX2, BCL6B, NPY5R, LYPD1, HPGD, CDH16, CLEC19A, NKX2-5, ALDOC, HOXD3, IFNAR2-IL10RB, GREM1, PCDH11X, ZIC4, EMILIN1

Column: 13287_2024_4120_MOESM1_ESM.xlsx-transcription_factors_in_D3-TF_genes_significantly_differentially_expressed_on_day_3
Genes (153): NEUROG1, RELB, HLX, MAFA, POU3F3, LMX1B, OLIG3, TCF7, RUNX3, RAX, LYAR, EGR1, EGR4, ZEB2, DMBX1, WDHD1, NR4A3, ESRRB, STAT4, FOXC2, KLF8, ARID5B, OTX1, BMAL1, FOXP4, TAL1, FOXL1, NFIA, OTX2, BHLHE23, ARID5A, ONECUT2, LITAF, MNX1, SP8, TWIST1, ISL2, TBR1, MEOX1, SMAD3, RUNX2, ZNF596, MESP2, EGR2, MESP1, HES3, DMRTA2, SOX17, GATA6, TET2, PRDM1, TSHZ3, HHEX, MEIS3, AFF3, IRX1, SP9, SALL3, SIX3, ZIC1, TBX1, MSX1, PKNOX2, CTCFL, GBX2, HNF1B, NR0B1, FOXA1, ZNF792, TBX20, POU3F2, GSC, HOXB13, TBX22, CDX2, KLF18, SOX3, MEIOSIN, GATA3, BCL6B, ZNF396, LHX5, FOXD1, NKX1-2, GLIS3, NR3C1, ZNF485, LMX1A, TBX5, WT1, BHLHE41, EVX1, LHX1, ETV5, SOX14, NR2E3, HNF4A, FOXB2, ZNF436, HMX1, TLX1, SP5, SOX10, ZFPM2, THRB, LEF1, MITF, LHX4, SIX2, NPAS2, ZBTB7C, PITX2, KLF4, ZNF878, HSFX1, FOXA2, MXD4, SOX1, SOX5, INSM1, FOXI3, IRX2, MAF, ZFP2, FOXD3, YBX2, SPI1, KLF5, JUNB, INSM2, VAX1, FOXI1, GATA2, ATF5, POU3F1, FOXB1, RARB, TBXT, PAX5, RXRG, GATA4, HEY1, ZNF467, ZFHX4, PLSCR1, EBF2, HSFX2, HEY2, EGR3, BHLHE22, ZNF439, ID2, SATB2

Column: 13287_2024_4120_MOESM1_ESM.xlsx-transcription_factors_in_D10-TF_genes_significantly_differentially_expressed_on_day_10
Genes (59): ZEB2, PRRX1, NKX2-5, FOXC1, EMX2, TWIST1, LHX5, OTX1, WT1, ZIC4, HOPX, SOX7, SOX21, KLF2, PHOX2B, HOXD1, TBX1, HOXD4, SOX1, RFX4, FOXJ1, SOX3, GATA2, ZNF497, PROX1, HES5, DLX5, GRHL3, FOXD3, OLIG3, PAX8, ERG, ONECUT1, NPAS2, HAND1, HOXD3, TBX3, TBX4, NFATC1, ZIC5, ZIC1, SIM1, HLX, NKX2-6, BCL6B, PAX7, POU3F2, PAX3, ISL1, MIXL1, PAX6, BARX1, MEF2C, KLF4, SP6, SOX18, ZNF750, HEY1, ONECUT2

Column: 13287_2024_4120_MOESM3_ESM.docx-1-Gene
Genes (14): SOX17, CDH5, MIXL1, TBXT, GAPDH, PECAM1, POU5F1, NANOG, NKX6-1, INS, CD34, PDX1, SOX9, FOXA2

Column: 13287_2024_4120_MOESM3_ESM.docx-2-Target
Genes (9): PECAM1, NKX6-1, NANOG, SOX17, TBXT, INS, FOXA2, PDX1, POU5F1
